Paper: PMC12270666
Source: Rummagene, which extracts columns of genes from supplementary tables. Genes are given as human symbols even where the study used another organism, and not in the table's order.

Column: mmc2.docx-0-Supplementary_table_differentially_expressed_genes_DEGs_Upregulated_downregulated_DEGs_in_siCLN3_vs_siCTL_SH-SY5Y_cells_with_adjusted_p-value_0_05_fold-change_1_5_-off_1_5
Genes (104): ZNF420, CPEB2, SLC35G1, SKP1, ZDHHC21, MYADM, EFHD1, RASSF2, JAZF1, NAB1, NUP58, IL17RD, NSD2, NUP160, GPAT3, SLC2A3, GINS2, POLR3G, DCP2, CDK6, PBX1, HMGCS1, CASD1, ZCCHC10, SMAP1, MEF2C, TMEM65, CSGALNACT2, IFT56, CLN3, NFIB, LHFPL2, DDX52, RO60, DLGAP4, LTA4H, SESN3, DLX1, UGCG, CMTM8, TCEAL8, RASSF8, PKIA, KIF11, VGLL4, FOXP2, MAN1A2, COPZ1, CASP7, EPAS1, NUS1, EEA1, RP2, DBNDD1, LRRC57, SGMS2, ATP9A, RANBP9, TRMT10A, LRIG1, BABAM2, CENPN, RHOC, NUDT3, ANGPT1, GXYLT1, TECPR2, FERMT2, POFUT4, PI15, MAPK1IP1L, TNPO1, RAB7A, SDHD, HSPA4L, CEP57L1, PTPN14, VAMP7, SLC35D1, RPGRIP1L, PLEKHM3, HSPA5, ARHGAP22, DENND6A, CTDSPL2, RFK, FBXL17, BOD1, TMEM97, NHLRC3, METTL15, STAG2, MIGA1, CYRIB, JAM3, RPRD1A, MYLK, LAMP1, ZC2HC1A, CRYZ, ACADM, DTNA, GTF2F2, STS
